Source: Rummagene, which extracts columns of genes from supplementary tables. Genes are given as human symbols even where the study used another organism, and not in the table's order.

Genes (62): ADRB2, AOC3, AOX1, ARMH3, ATL3, BCL2L2, C2orf68, C3orf52, CRY2, DCP2, DGLUCY, EZH1, FPGT, HBB, HCFC2, HIF3A, HSD17B8, JRK, LDHD, LEPROT, LIN37, MAP1LC3B, NAALADL2, NIPAL2, NIPAL3, PABIR1, PCBP2, PEX11B, POFUT1, PPP1R11, PPP1R16B, PPP2R2D, PRDM16, PRDM2, QNG1, RBM18, RBMS2, RIT1, RPL28, RPRD1A, SLC30A1, SLC35D2, SLC35F5, SLC41A3, SON, ST6GALNAC6, STS, TLR4, TM2D3, TMEM167B, TMEM71, TSN, TTC1, UBE2E3, USP31, ZDHHC11, ZNF10, ZNF331, ZNF44, ZNF655, ZNF830, ZNF91
Column: oncotarget-07-28460.nxml--Gene_Symbol
Caption: analyses were performed in two BC cell lines transfected with si-UHRF1. A total of 5**3**  Significantly upregulated genes by si-UHRF1 in BC cell linesLog2FCHBBTMEM71AOC3CRY2ZNF91LDHDAOX1PPP1R16BPRDM16NAALADL2ADRB2UBE2E3TLR4USP31NIPAL3ST6GALNAC6HCFC2LEPROTSLC30A1ZNF655HIF3AZDHHC11NIPAL2HSD17B8JRKC10orf76BCL2L2STSTMEM167BPOFUT1ATL3C3orf52PPP2R2DRBMS2RPL28EZH1C2orf68ZNF331RBM18C14orf159ZNF10LIN37C9orf64PEX11BFPGTPPP1R11FAM122AZNF44TTC1TM2D3MAP1LC3BRIT1TSNDCP2SLC35D2SLC41A3PRDM2SONSLC35F5RPRD1AZNF830PCBP2

Paper: PMC5053739
